Paper: PMC11151611
Gene lists read by software from the paper's tables and supplementary files (Rummagene). Names were converted to human gene symbols, whatever the organism studied; row order is not kept.

Column: 13256_2024_4536_MOESM1_ESM.xlsx-Supplementary_Table_S1-final-li-Table_S1_A_complete_list_of_fusions_identified_by_FusionCatcher_following_ID_SRR18012668
Genes (96): ABL1, ACTB, ADGRE2, ADGRE5, AHNAK, ANAPC1, ANO6, APEH, ARL17A, ARL17B, ART4, BAALC, BACH2, BAZ2A, BCL2, BCR, BIRC6, CATSPER2, CDK11B, CDK6, CELA1, CHST11, CIRBP, CLEC6A, CNOT10, COQ8B, CSF2RA, CTNNB1, CUTC, DHRS9, DIAPH1, DUS4L, EIF3K, FBXO25, FOXP1, FRG1, GAB1, GKAP1, HACL1, HBB, HBS1L, HMGB1, IGK, IL1R2, IQGAP1, IVD, KANSL1, LAPTM5, LRRC37A3, LSM14A, LTF, LYZ, MANBAL, MCRIP2, MED13L, MSI2, MYCBP2, MZB1, NAIP, NFATC3, NGLY1, NPEPPS, NPIPB5, NPL, NSF, NUTM2A, PPIP5K1, PPP1R1B, PRIM1, PRKAA1, RASAL3, RNASE2, RNF213, RPP14, SERF1A, SETX, SIDT2, SLC45A3, SMG1, SPN, STAG3, SYNE3, TMEM236, TMSB4Y, TNFSF12-TNFSF13, TNFSF4, TNRC18, TNRC6B, TP53INP1, TRIO, TTC33, UBA2, VWA2, WWOX, ZMYM5, ZNF382

Column: 13256_2024_4536_MOESM1_ESM.xlsx-Supplementary_Table_S1-final-li-Unnamed_1
Genes (98): ABCC2, ABL1, ACTB, ACTN4, ADGRE2, ADGRE5, AHNAK, AKT2, ALDH8A1, ANXA11, ARID2, ARL17A, ARL17B, ATP2A3, BAG6, BAHD1, BANK1, BCAP29, BCL11A, BCR, BIN2, CAMK1D, CARS1, CATSPER2, CCND2, CCND3, CDK11B, CHD9, CHST11, CLEC4D, CNOT10, COLQ, CRLF2, DDX17, DHX9, EEF1A1, ELK4, ETV6, FOXP1, FRG1, GNAS, HBA1, HBB, IQGAP1, KANSL1, KIF27, LRBA, LRRC37A3, LYZ, MPDU1, MPO, MRC1, MYC, NACA, NPIPB5, NQO2, NSF, NUMBL, NUTM2B, OCLN, PLA2G15, PPIP5K1, PRKAA1, PRPF8, PSPC1, PXK, RABGEF1, RBAK, RIMKLB, RMND5A, RNASE2, RNF123, RSF1, SLC23A1, SLC25A37, SMCO3, SMG1, SMN1, SPN, SRC, SRCAP, SRGN, STARD3, TAGLN, TBC1D3, TLN1, TRB, TRIR, TTC33, ULK4, USP9Y, UTRN, WIZ, WTIP, WWOX, XYLT1, ZNF782, ZNF844

Column: 13256_2024_4536_MOESM3_ESM.xlsx-DEEPrior_AML_results-Unnamed_6; 13256_2024_4536_MOESM3_ESM.xlsx-DEEPrior_AML_results-Unnamed_7
Genes (59): ABL1, ADGRE2, ADGRE5, AHNAK, ANAPC1, APEH, ARL17B, BCR, BIRC6, C12orf60, C19orf47, C6orf47, CELA1, CIRBP, CLEC6A, CNOT10, COQ8B, CTNNB1, CUTC, DUS4L-BCAP29, EIF3K, GAB1, GKAP1, HBS1L, IQGAP1, IVD, KANSL1, LAPTM5, LRRC37A3, LTF, LYZ, MANBAL, MED13L, MZB1, NAIP, NDUFAF6, NFATC3, NGLY1, NPEPPS, NPIPB5, NPL, NSF, PPIP5K1, PPP1R1B, PRKAA1, QPRT, RASAL3, SIDT2, SLC45A3, SMG1, SYNE3, TMEM236, TNFSF12-TNFSF13, TTC33, UBA2, USP9Y, WWOX, ZMYM5, ZNF382

Column: 13256_2024_4536_MOESM3_ESM.xlsx-DEEPrior_AML_results-Unnamed_13; 13256_2024_4536_MOESM3_ESM.xlsx-DEEPrior_AML_results-Unnamed_14
Genes (56): ABCC2, ABL1, ACTB, ACTN4, ADGRE2, ADGRE5, AKT2, ALDH8A1, ARL17A, ARL17B, BAG6, BAHD1, BCL11A, BIN2, C12orf60, CARS1, CATSPER2, CCND2, CCND3, CHST11, CLEC4D, CNOT10, DDX17, DHX9, DUS4L-BCAP29, ELK4, FAM174C, GNAS, KANSL1, KIF27, MPDU1, MPO, MRC1, NPIPB5, NSF, NUMBL, OCLN, PLA2G15, PRKAA1, PSPC1, QPRT, RMND5A, RNF123, SLC23A1, SMG1, SRC, SRCAP, STARD3, TAGLN, TBC1D3, TTC33, ULK4, USP34, USP9Y, WIZ, WTIP
